Paper: PMC6983378
Gene lists read by software from the paper's tables and supplementary files (Rummagene). Names were converted to human gene symbols, whatever the organism studied; row order is not kept.

Column: pnas.1915932117.sd02.xls-Sheet0-ADCY3
Genes (160): NFKB1, MAPKAPK2, MCOLN2, MST1R, NOD1, ITGAM, IL16, ITGAD, BCL2L1, DSE, FMNL2, LYZ, TNFRSF12A, CDKN2A, C5AR2, LGMN, EMILIN2, CADM1, RAB11FIP1, ITGA9, AUTS2, CAT, SLC12A5, SCN1B, RCAN1, NINJ1, MALT1, UNC5A, NFKBIB, GPR132, RASGRP2, PDGFA, FOSB, RABGEF1, MCTP1, GDF15, GCNT1, ANO6, IL11RA, GNA13, RHBDF2, SMAD1, DPYSL3, PRDX6, TSC22D3, EFS, ST14, RHOC, DOCK4, PRKG1, ITGB1, GATA6, RAB27A, SERPINE1, SHC1, CRY1, LIFR, NCF1, PRTN3, CD9, NFE2L2, NFKB2, THRA, GCNT2, ATF3, PTAFR, EPB41L4B, ERF, ITGA5, DLG5, B4GALT6, LTC4S, RAP1GAP2, RASGRP4, SQSTM1, RASGRP3, PROCR, HTATIP2, ST3GAL4, PARVG, NFIA, ITGA4, RCC2, ITGA6, THBD, PDGFB, P2RY6, RHOB, CXCL16, TIAM2, CLIC4, GEM, RIPOR2, PRDX1, SIX1, NR1D1, NR4A2, LBP, SELP, STK26, CSF1, NR1H3, NET1, GLIPR2, JUNB, OSM, KCNN3, JUND, LRP5, KLF2, PLEKHO1, RGS18, ITGAX, ALOX15, FGFR1, SLC7A8, VAV3, CD244, SLC11A1, RALGDS, PTGER4, SERPINB2, P2RX1, ELK3, SEMA4A, MSR1, ARL4C, PGLYRP1, EGLN3, IL1RN, SLC7A11, MDM2, TCF7L2, MYO6, EGR2, LCP2, PTGIR, MRAS, PDK1, TSPAN3, GBA2, ELMO2, FZD4, TLR2, TXNRD1, UNC13B, SSH2, NRP2, MAP2K3, DCBLD2, ITGAL, TFAP4, LMNA, STARD13, KDM6B, SLC2A1, MTUS1, FABP7, AXL, PAK4

Column: pnas.1915932117.sd01.xls-interactions-Alternative_identifier_for_interactor_A; pnas.1915932117.sd01.xls-interactions-Aliases_for_A
Genes (17): HNRNPUL1, HNRNPK, HDAC4, PHF11, OBI1, SP100, EML3, CDC37, RGS14, PALLD, HNRNPU, CIC, SORBS3, ATXN2L, IFIH1, AMPD3, EVL

Column: pnas.1915932117.sd01.xls-interactions-Alternative_identifier_for_interactor_B
Genes (269): RAD51D, ABI1, ANKS1A, CFAP206, CCDC102B, SH3RF1, FSD2, NECAB2, PRPH, KRT34, PRR20D, PRMT5, RTP5, ENOX2, POU6F2, TFIP11, KRT76, RUNX1T1, HOMER2, MAD1L1, TRAF3, GIPC2, COG4, CPNE8, PGAP6, NAF1, TRIM27, ZNF414, GOLGA2, STK32A, RAMAC, SQSTM1, FBXL19, GLRA1, SPG7, CAMK2A, FNDC11, CEP55, WAC, KRTAP12-4, POLR3C, CGGBP1, HGS, HSF2BP, JRK, CCNH, MID2, CCNDBP1, CIMAP1B, GPKOW, KLHDC7B, SIRAL2, NECAB1, MYPOP, GAS7, POLR1C, TCF4, IKZF3, CUTC, EIF3H, DYDC1, GRIPAP1, CCDC125, CCDC187, SSX2IP, PDE9A, CCHCR1, USHBP1, RABGEF1, MID1, PNMA2, FAM9B, RIN1, DRC4, MYO15B, TNS2, APOBEC1, CRACR2A, QARS1, CADPS, EFHC1, CDR2L, SRSF3, MDFI, NAB2, SRRM4, KCTD13, PROP1, TSGA10, MISP, CALCOCO2, CTAG1B, AKIRIN2, IRGC, AMOTL2, ETNK2, OSGIN1, KRT35, ZNF408, TXLNA, TRAF3IP3, ZMYND12, YTHDC1, ZNF837, THAP1, CCDC33, CBX3, CAVIN1, DISC1, ASB15, MKRN3, GYS1, GPRASP3, BEGAIN, ZBTB26, FCHSD2, USP2, HOMER3, CCNL1, PRMT1, STX1A, MAP2K2, TEAD4, PNMA5, TRAF2, ROPN1, WIPF2, CNNM3, FATE1, KANK2, TNIP1, SUMO2, PIBF1, YWHAE, PRR20C, CATSPER1, PLOD3, GRAMD2B, ABI3, BICD2, NHSL2, AKT2, MRPL9, EFHC2, ZC2HC1C, KRT33B, ZNF575, CCDC91, MEF2C, ABI2, CCDC138, TNFAIP1, NRBP1, HAP1, IQUB, KHDRBS3, SSNA1, KRT75, CDKN2C, SDCBP, MIPOL1, TRAF5, BOLL, SOCS7, TEPSIN, BLZF1, KLHL2, QKI, LMNB2, TSGA10IP, CDC23, PRR20A, CBX1, NEK6, POLE2, APOBEC3C, KEAP1, GEM, PNKP, PRKAR1B, OIP5, KRT40, THAP7, SYCE2, DZIP3, TCEANC, ENKD1, REEP6, BTBD3, ZBTB8A, TRIM54, VCL, HBZ, PHF1, RBPMS2, FOXD4L3, HOOK2, RBMY1A1, PHETA1, ZYX, KATNBL1, CBFA2T2, GMCL1, ATOSB, INCA1, ADAT3, PLEKHN1, VARS2, RASAL3, SYNPO2L, ACTB, ZNF655, PAICS, DDX6, PRR20B, GOLGA6L9, MTUS2, ZNF526, TLE5, CAMK2B, SEPTIN3, LZTS1, PPP1R13B, CCDC120, CCDC6, INSC, SETD5, BEND7, PSMC6, KIFC3, CARD9, RPH3AL, PPP1R18, DOCK2, CEP70, FAM53C, GFAP, ZBED1, KCTD8, CCDC57, PPFIA3, CT45A1, NFKBID, CBY2, IMP3, PIAS2, TH, HNRNPF, MEF2A, ACTG1, PPIL6, NPDC1, GNAI3, AIRIM, KCTD9, CHERP, FOXD4L1, HNRNPK, DVL3, PRR20E, NT5C1A, ATXN1, CAMK2G, SPG21, PICK1, KRT27, CPNE1, CARD10, KCNIP1

Column: pnas.1915932117.sd01.xls-interactions-Aliases_for_B
Genes (272): CCDC120, VPS52, GLRA1, KRTAP12-4, COG4, MAD1L1, MYPOP, TNFAIP1, YWHAE, KHDRBS3, FAM53C, HNRNPK, LMNB2, MYO15B, NT5C1A, CBFA2T2, FNDC11, KCNIP1, IMP3, GIPC2, FATE1, TLE5, VARS2, GFAP, PRPH, CARD9, CBX3, MDFI, INCA1, CIMAP1B, TH, TEPSIN, PRR20B, CCDC33, PNMA5, ACTB, TSGA10IP, MEF2C, NAB2, PPP1R18, HGS, TSGA10, CDC23, YTHDC1, CALCOCO2, EFHC1, ENOX2, MTUS2, KRT35, KATNBL1, ASB15, KCTD13, GAS7, CCDC125, CCNDBP1, KRT76, NAF1, ETNK2, MEF2A, PLEKHN1, RTP5, ZBED1, GPANK1, REEP6, PNMA2, RAD51D, DYDC1, KIFC3, TRAF3, MIPOL1, CCDC187, PRR20D, TFIP11, BTBD3, STK32A, NPDC1, DDX6, CCDC138, TRIM27, APOBEC1, SEPTIN3, POLR3C, SQSTM1, APOBEC3C, NFKBID, TRAF3IP3, PPP1R13B, ZNF837, EFHC2, AKIRIN2, SRSF3, PHETA1, DISC1, GPKOW, QKI, BICD2, SUMO2, ACTG1, TRAF2, CAMK2A, CCDC6, CT45A1, SDCBP, ZYX, CAMK2G, FAM9B, PIBF1, POLE2, ZNF414, ROPN1, CCDC57, HOOK2, TNIP1, FOXD4L3, SSX2IP, WIPF2, NECAB2, SIRAL2, BOLL, CDR2L, AKT2, MISP, BEND7, PAICS, CCHCR1, RASAL3, ZNF408, KRT40, RPH3AL, SCNM1, CEP70, DZIP3, HBZ, FCHSD2, DRC4, BEGAIN, PPFIA3, NRBP1, MID1, ABI3, TCF4, CEP55, FOXD4L1, PROP1, USP2, KLHL2, PGAP6, DVL3, THAP1, CPNE8, ADAT3, GMCL1, OIP5, PRMT1, NEK6, GOLGA2, DOCK2, GPRASP3, WAC, SSNA1, IRGC, USHBP1, SYNPO2L, FSD2, EIF3H, SETD5, PNKP, TCEANC, POLR1C, OSGIN1, KRT75, CATSPER1, CNNM3, GEM, STX1A, CCDC102B, CCNL1, CBX1, ZBTB26, INSC, KRT34, ATXN1, CUTC, KANK2, PRMT5, KLHDC7B, CCDC91, AMOTL2, JRK, CAVIN1, CHERP, ZNF575, KRT33B, RBPMS2, ZMYND12, GOLGA6L9, SOCS7, ZBTB8A, CTAG1A, ZNF526, RUNX1T1, ENKD1, MRPL9, PSMC6, BLZF1, ZNF655, CPNE1, MID2, IKZF3, GRAMD2B, AIRIM, TXLNA, HNRNPF, TRAF5, THAP7, MKRN3, BORCS8-MEF2B, PICK1, KEAP1, CRACR2A, PHF1, KCTD9, RABGEF1, RIN1, ANKS1A, IQUB, PIAS2, LZTS1, MAP2K2, PRKAR1B, SPG7, GNAI3, SH3RF1, PRR20E, KRT27, TNS2, VCL, PRR20A, CARD10, CAMK2B, ABI2, NECAB1, ATOSB, KCTD8, PRR20C, CDKN2C, POU6F2, PDE9A, ABI1, FBXL19, NHSL2, CBY2, RAMAC, HSF2BP, ZC2HC1C, SYCE2, HOMER3, TEAD4, RBMY1A1, CCNH, HOMER2, CADPS, CGGBP1, PLOD3, PPIL6, SPG21, CFAP206, HAP1, SRRM4, GYS1, TRIM54, GRIPAP1
